Paper: PMC12268083
Source: Rummagene, which extracts columns of genes from supplementary tables. Genes are given as human symbols even where the study used another organism, and not in the table's order.

Column: main.nxml-Table_1-Closest_Gene; mmc2.xlsx-Table_S4-nearest_gene_symbol
Genes (49): AJAP1 ALG10 ASTN2 B3GAT1 BCL11B C16orf78 C5orf47 CDH18 CDH6 CDIN1 CEP83 CHRNA9 COL4A3 DDR2 DLC1 ERCC4 FOXK1 GABRA5 GABRG2 GOT2 HNRNPA1L3 IGSF3 KCNMA1 LDHA LGMN LRRCC1 MAGI3 MAP3K1 MCM3 MFHAS1 NTM OCA2 OXGR1 PREX2 RNF150 SEPTIN9 SLC38A8 SLCO4C1 SP5 SPMAP2L TELO2 THBS2 TLE4 TMEM81 TUSC1 UGT2A3 UNC5C YTHDF2 ZNF331

Column: mmc2.xlsx-Table_S12-molecular_trait_id; mmc2.xlsx-Table_S12-gene_id
Genes (6): GTF2H1 HPS5 LDHA LDHC SETD9 TELO2

Column: mmc2.xlsx-Table_S14-Column4
Genes (57): AJAP1 ALG10 ASTN2 B3GAT1 BCL11B C16orf78 C5orf47 CDH18 CDH6 CDIN1 CEP83 CHRNA9 COL4A3 DCLRE1C DDR2 DLC1 ERCC4 FOXK1 GABRA5 GABRG2 GOT2 GTF2H1 HNRNPA1L3 HPS5 IGSF3 KCNMA1 LDHA LDHC LGMN LRRCC1 MAGI3 MAP3K1 MCM3 MEIG1 MFHAS1 NTM OCA2 OLAH OXGR1 PREX2 RNF150 SEPTIN9 SETD9 SLC38A8 SLCO4C1 SP5 SPMAP2L TELO2 THBS2 TLE4 TMEM81 TMPRSS2 TUSC1 UGT2A3 UNC5C YTHDF2 ZNF331
